Paper: PMC7374972
Source: Rummagene, which extracts columns of genes from supplementary tables. Genes are given as human symbols even where the study used another organism, and not in the table's order.

Column: 13287_2020_1814_MOESM6_ESM.docx-3-Gene
Caption: chemical reagents and antibodies used in this study are listed in the Supplementary Table **S1**  Additional file 6: Table S1. List of culture mediums and chemical reagents used in this study. Table S2. List of primary and secondary antibodies used. Table S3. Cell lines used in this study. Table S4. Sequences of the primes used in this study. Table S5. Components of polysome cell extraction buffer
Genes (22): SOX1 NKX2-5 MEIS1 SOX2 METTL1 NANOG FGF2 CDK2 WNT2 OTX2 SMAD1 ISL1 GATA4 MEOX1 BMP4 SOX17 SMAD2 PAX6 POU5F1 PECAM1 TBX6 FOXA2
